Paper: PMC10230780 (part 2 of 2)
Source: Rummagene, which extracts columns of genes from supplementary tables. Genes are given as human symbols even where the study used another organism, and not in the table's order.

Column: 12974_2023_2809_MOESM5_ESM.xlsx-Table_S4-stdev_standard_deviation
Genes (99): OST4, UCP2, FABP7, NBL1, NINJ1, ATP1B1, MARCKSL1, LDHB, CCL3, TUBA1A, COX6B1, DUSP2, YBX1, PFN1, TMSB4X, TUBB2A, BIN1, LGALS1, VSIG4, FTL, TUBB2B, TREM2, SOD2, TUBB, ARPC1B, FCGRT, GPM6A, NFKBIA, MNDA, CFL1, DDAH2, P2RY12, CTSC, FSCN1, EEF2, C12orf57, GAL3ST4, MLLT11, ABCG2, ITGB2, IER2, NOP10, HTRA1, CCL5, NPM1, FOLR2, CITED2, P2RY13, HMGN2, ALDOA, ARHGDIB, COX6C, PHACTR1, H3-3A, SOX4, PDIA3, HPGDS, FCGR1A, STMN1, CAPZB, PPT1, CTSD, NAA20, LGMN, CCL4, CREG1, MAP1B, RPL7, DYNLL1, VDAC1, ACTB, PTAFR, CD68, GRN, LY86, ITM2C, MYL6, HNRNPA1, PTMS, PAFAH1B3, RTN1, CXCL8, CD69, PFDN5, PRDX1, PPIA, CPVL, FABP5, ACTG1, SLC25A6, XBP1, PRDX2, SLC16A3, GAPDH, GADD45B, PLD3, COX7A2, TPI1, SPP1

Column: 12974_2023_2809_MOESM5_ESM.xlsx-Table_S4-Unnamed_4
Genes (100): RGCC, VMP1, MS4A7, UBAC2, HAMP, C1QA, PLXDC2, LILRB4, CSF3R, MYO1F, ANKRD11, CEBPA, STK4, POU2F2, SIGLEC8, EEF1D, TMT1A, PTPRE, IRF8, REL, RAC1, CCL2, MEF2A, IL6ST, CTSB, LIMS1, APOC1, CX3CR1, PNISR, RGS16, FOXN3, NUDT3, BST2, CSF2RA, CD86, FPR1, USP53, IPCEF1, APOE, LGALS9, ST6GAL1, SELPLG, N4BP2L2, SRRM2, FNIP2, MIS18BP1, ZFHX3, HLA-B, MGAT4A, APBB1IP, RGS10, TGFBR2, HLA-C, INPP5D, ADORA3, PLEKHO1, MEF2C, C1QB, KLF2, HBEGF, TYMP, LY6E, IFI6, NAP1L1, CIRBP, RHBDF2, CEP350, CD84, CHD9, TYROBP, ISG15, ADAM28, RGS2, PABPC1, B2M, BTG1, RBM25, IFITM3, C3, FUS, MAFB, NBEAL1, TBXAS1, RNF213, HLA-E, HLA-A, SCAF11, SPATA13, LHFPL2, HLA-DQB1, TUBA1B, C1QC, SAMSN1, OLFML3, SLC31A2, PLD4, VASH1, FRMD4A, PAG1, DDX17

Column: 12974_2023_2809_MOESM5_ESM.xlsx-Table_S4-Unnamed_8
Genes (99): SMAP2, ELF1, HNRNPA2B1, C3AR1, TSC22D3, NFKBID, PPP1R15A, SYAP1, EIF1, ZFP36L2, DUSP6, EGR2, BHLHE41, SRSF3, DDX3X, CEBPD, RGS1, IRS2, EIF4E, MCL1, SLC1A3, UBC, KLF6, CCNH, GPR34, TRA2B, CELF2, CLEC7A, MT2A, WASF2, IFNGR1, OLR1, SAT1, GSN, OTUD1, DDIT3, EIF4A1, HNRNPH1, WSB1, ITGAX, NR4A2, SLC11A1, EGR3, DDX5, SKIL, RILPL2, CEBPB, PLAUR, ETS2, RNASET2, RHOB, NLRP3, GLUL, FKBP5, DHRS9, EIF4A3, ZNF331, TRIB1, SRGAP2C, SERPINB9, BTG2, MBP, OGFRL1, GPM6B, ANKRD44, CKB, SRSF5, CDKN1A, GPR183, SLC25A37, CD83, OSM, SFPQ, SRGAP2B, HERPUD1, TMIGD3, ID2, KDM6B, EIF5, IL1B, ELMO1, NR4A1, TAMALIN, SRSF2, SGK1, PLK3, CCL4L2, DDIT4, SPTLC2, CH25H, DBI, SRGN, FTH1, KLF4, ELL2, MAT2A, SPRY1, PDK4, FAM133B

Column: 12974_2023_2809_MOESM5_ESM.xlsx-Table_S4-Unnamed_12
Genes (100): CHCHD10, EEF1A1, HLA-DMB, UQCRB, FGL2, IER5, KCTD12, RNASE6, CXCR4, A2M, MT-ND3, MARCKS, HLA-DMA, ARPC3, MT-ND2, PSAP, SARAF, FAU, AIF1, H1-10, HLA-DPB1, MT-ATP6, TGFB1, HMGB1, CD81, GNAI2, ATM, AKAP13, RPL17, SERF2, IL18, MT-ND5, RPS27L, MT-CO1, DPYSL2, TXNIP, S100A11, COX4I1, ASAH1, HLA-DRA, QKI, CD9, EEF1B2, LST1, HCLS1, CYBA, HLA-DPA1, SKP1, MT-ND1, MT-CO2, CST3, FCER1G, ARHGAP24, TMSB10, IL13RA1, TMBIM6, TPT1, MT-ND4, RPS26, HCST, GNAS, MT-CYB, ALOX5AP, MT-CO3, APOC2, SLCO2B1, COXFA4, NPC2, CYFIP1, KHDRBS3, CD74, TOMM7, CXCL16, RPS10, MT3, LTC4S, SRP14, MTDH, UBA52, SORL1, LPCAT2, CTSS, EPB41L2, COX7C, PTPRC, HLA-DRB1, LIPA, PABPC4, PTMA, SLC2A5, SRGAP2, ITM2B, S100B, CLU, PLCG2, NACA, JDP2, GPX4, MXD4, CNP

Column: 12974_2023_2809_MOESM5_ESM.xlsx-Table_S5-Each_cell_contains_the_average_expression_of_genes
Genes (953): COMT, ZC3H12C, OSTM1, PJA2, TMX4, TTYH2, CYTIP, RDX, PDPK1, SCYL2, ACSL3, CHRNB1, RNF144B, TGFB1, ZNF738, LTBP3, ZFTRAF1, WWP1, IPO7, ARHGAP15, FAHD2B, LPCAT2, SMYD2, POLD3, OAT, ZKSCAN1, THAP11, SNAPC1, CYBRD1, ANKRD13A, SLA, TIMM10, BANP, ZNF480, MBNL1, USF1, XPC, ZNF580, PLEKHB2, MTMR3, POFUT4, LTC4S, XPO4, USP25, IMPA1, NCAPD3, EPB41L3, HBP1, SMARCAD1, KCTD12, MYNN, TPPP3, PABPN1, UBASH3B, GPALPP1, MLX, EEF1G, HACD2, KCNMA1, CNIH4, ANGPT2, PPM1N, HAUS2, KIAA0319L, PLCL2, DDHD2, LIPG, ECI1, PTPRC, CDC42SE2, SERINC3, PINK1, GSR, AP5B1, SMU1, PRRC2C, TXNDC16, TIGD5, CCDC30, DHX40, PEA15, SNX30, PSIP1, LPGAT1, HDAC8, KLHDC1, GALNT7, DZIP3, TSNAX, N4BP2L1, ZNF76, GPRASP1, TCEAL3, GASK1A, CARD9, SYNE1, CELSR2, RHBDD1, SLIRP, MTRF1L, DCAF10, ANG, ZNF431, HSPA13, CHD1L, FIS1, DPY19L3, ZNF506, CD9, FXYD5, SLC4A7, KIAA1191, ID3, MAPK9, SEC31A, MNMIP1, ARHGAP21, SLC4A8, HSD17B7, CYB5R4, TMEM209, DNAJC10, EIF2AK1, ALKBH2, SIKE1, TTF2, MZT1, ABCE1, MFSD8, TMF1, SATB1, ATL3, TDRD3, VPS54, RCOR3, ACTN4, TRMT1, PHLPP1, RBL2, STAG2, FLAD1, NUDT2, PXN, MITD1, GIMAP5, CEP85, GMCL1, ULK1, SEC24B, BTBD1, RGS18, PYURF, NIT2, TMEM203, DCAF8, DNAJB14, ANAPC5, MXD4, ASCC2, SMARCA2, PON2, AKAP11, DSEL, MERTK, PBX3, CCDC6, LRRFIP2, SUMF1, PDE4B, ZNF451, PTMA, BLTP2, CAPN7, UBIAD1, PLEKHA3, ERCC3, TTLL4, ATP6V1A, APOC2, LANCL1, SPOP, FBXO36, WBP1L, SMC3, MVB12B, ARSK, ARHGAP5, CREBRF, DDX47, DYNLT3, BMI1, HACL1, NXPE3, FANCM, B3GALNT1, SIPA1L3, RTF1, C12orf76, LRRC37B, ALG14, TNFSF12, A1BG, STX7, TARS3, ZNF281, HIP1, XPA, PTGR3, MDM2, LMBRD1, ACSF2, ELOVL5, PMP22, RAF1, RAB21, NSMCE4A, TIAL1, DNM1L, EXTL2, EIF3J, SSR1, MGA, RBPJ, CCNY, GPRIN3, DUT, XKR6, BDH1, MYO7A, ZNF654, AHI1, SEC24C, CASD1, ZNF397, ZC3H6, APPBP2, USP6, RPA1, TAB3, CEP78, VAMP7, RPL22L1, HDAC6, WDR75, ERO1A, PM20D2, NSUN3, DROSHA, CEPT1, SEMA6D, C20orf96, UNK, ATP11C, EML3, ATP8A1, POPDC1, SIK3, CYRIA, CHM, PREPL, SUZ12, SUPT20H, SHISA4, CCDC59, CFAP97, ATOSA, ZBTB44, PPP2CB, AGAP5, DDX24, BHLHE40, PPIL4, CCDC47, ZRANB2, DSC2, PRDX6, ZNF213, IL13RA1, VARS2, ITGB5, MIB1, KCNQ1, GLTP, RAB14, SERINC5, TMEM123, MT-ND5, TSLIG2, RABL6, AP3M1, SLC20A1, VEZT, IMPACT, RAB2B, EP300, MAPK10, KLHDC2, TBC1D9, NBR1, UTP14C, SPMIP4, TSC2, REPIN1, OAF, AP1G2, MANSC1, SIMC1, LIN7C, CARD8, SLC46A3, CREB5, GTF2H2, NUDCD3, FBXO3, DYNLL2, IRF2BP1, KLHL24, DYNC2I1, HNRNPL, CCAR2, TRAPPC6A, PAF1, PCGF3, RFC3, JAZF1, CEP97, TMEM42, SP3, TTC14, TMEM259, EIF2B4, SARAF, KLHL26, CRYBG3, FAM120C, PTGR2, SLC35E1, PER3, NFKB2, SPINT1, C3orf38, RNASE1, LIG1, CXCL16, CNP, ZNF317, PEBP1, SLF2, GCLC, FADS3, RELCH, LRBA, NADSYN1, STAM2, WIPF3, TRIM2, PTPN18, SLC39A9, ORC2, STAU2, SLC12A5, MAML2, ITPR2, TBC1D10B, ACSL5, OSBPL1A, DENND11, ZFPM1, LBR, SH3YL1, TMED7, DIP2B, ZNF846, PARG, TMEM161B, DPF2, FAM76A, TWF1, PIK3CA, RIPK2, NMNAT3, OCRL, THEM4, ZNF583, EPHX1, LILRA4, DNAJC24, DNAJA2, TFG, SWI5, BCL2L11, SLC12A9, PROS1, NAIF1, UBE2E2, SAP30, ATG13, TCF12, SERINC1, ZNF28, AHCYL1, CDC42EP3, PNPLA6, FBXL3, CRIPT, ZDHHC19, SYT11, CUL4A, TSC22D4, USP28, PTEN, LRRC75A, OSBPL7, PRKACB, ZNF638, MON2, TMEM191B, VPS16, EIF2A, BRAF, TRIM58, NEK4, DNER, DYNC2LI1, BRD1, ISCA1, MACROD1, NMB, VEGFA, MTM1, SEC23IP, TMEM33, PAXBP1, RNASEH2C, HAUS3, ZC3H8, PRNP, HDAC11, C5orf24, USP45, PNPT1, HACD4, DVL1, FRG1, ARL8B, ZNF624, RFC1, ARFGEF1, RNF38, MAP7, CD302, CASP8AP2, ATXN1L, ENDOD1, RECQL5, PREX1, PELI1, SCAF1, PSMC6, SACS, CC2D2A, GFM1, ZNF439, NANP, NOL12, INTS2, LRRC57, LSM14A, WBP11, TM6SF1, ERCC4, RAB11FIP2, SLC25A44, PRELID2, USP14, USP7, TLE5, SVIP, CDK20, METTL8, GRAMD1B, ZFR, LSG1, SLC39A6, DHX37, TTC32, DCBLD2, PIK3CB, GSK3A, SLC12A4, TNRC6B, KIF13A, IPO8, VEGFB, INTS10, KPNA3, ASCC1, DDR1, RAP1B, ATL2, DEGS1, PTPDC1, H1-10, CDAN1, MT1X, ZSCAN32, LYZ, MS4A6A, MON1B, DENND1C, PLAAT3, IL17RC, PLA2G4C, FAM91A1, MSL1, SNRNP40, NR1D2, VWA1, ABHD10, SNCA, EMC2, HBS1L, CYTL1, CDKN1C, PTAR1, NDUFS7, EXD2, SETD2, KDSR, GSAP, RCBTB2, PHACTR4, RPS6KA5, KLHL5, PSD3, ZBTB20, SEC22A, SEC22B, EXOC5, STARD13, GSDMB, BLZF1, ENGASE, SLC5A3, SERPINF2, UBL3, SGK3, ABCF1, CAMKMT, PTP4A2, FCGR2A, UNC5C, ZNF501, CLASP2, PAXIP1, POLR3K, ZMYM6, AMPD3, USP33, SKIC3, CPOX, CEP120, GNAS, CTDSPL2, FCHO2, ZNF283, DPP9, NDUFS1, ZNF14, SRRM1, CCS, ZFP14, NEIL2, CFD, C1orf122, VPS4B, EML1, EMID1, ITPRID2, HYI, TRIM8, PPIP5K2, BRAP, ZC3H15, LRPPRC, LPCAT4, TMOD2, OBI1, ZNF629, ZDHHC2, COL18A1, TXNL4A, CYFIP1, GPATCH2L, SGSM2, ANXA5, SCOC, ZNF117, MPLKIP, TBC1D15, ARHGAP19, SLC2A1, SSH2, TUBGCP3, APBA1, PIGN, PDCD7, ALKBH5, SAR1A, SLC36A1, DNAJB2, UBXN8, TMA16, UBALD2, LRRC58, RABL3, ASPH, NIPSNAP3B, PDCD4, CBFA2T2, FBXO4, EPG5, EHMT2, ZNF669, MAZ, PACS2, PRKAR1A, MICU2, SPATC1L, MLXIP, STXBP3, SMNDC1, SLC48A1, MSI2, CAAP1, RRM2B, TBC1D22A, ARRDC2, CXCR4, NAV3, ERMP1, GOLGA6L9, TMTC3, SEMA6B, LRRC8A, SPOPL, VPS13C, PDE8A, CBX3, PPWD1, PHKG2, PUS7L, UBAP2, EFCAB14, DAP, PTK2, UBQLN4, NR6A1, CCNB1IP1, STAMBP, TSC1, KRT10, ZNF789, IDH3A, EPB41L2, S100B, PARVB, PRPS2, HCLS1, CARF, AP2B1, THTPA, API5, KPNA5, SPTLC3, DIS3L2, MTMR10, SPATA20, EDRF1, CWF19L1, AMD1, MT3, HEATR5B, NUP50, IL1A, GFM2, LYPLAL1, MRPL22, SECISBP2L, QKI, NUP43, KIF1B, STK24, SBNO1, SMAD5, CHPF2, RRP15, RTTN, C19orf73, GTF2H2C, ZNF853, STT3B, TCEA1, DUSP15, SESN1, CA11, PIK3C2A, TNFRSF10B, ZNF554, TAF2, LETMD1, THAP6, NUP133, NPAT, ACYP2, MAPRE2, PIGK, ABCB10, LAPTM4A, DFFA, COA1, BCKDHB, MAP7D3, GTF3C3, RAP2A, TTC21B, DSE, MAP2K2, ADD1, NENF, MYO5A, SLC35E3, CARD14, BORCS7, STX12, MYCL, UGGT2, CARD11, ZCCHC4, ACVR2B, NPTN, B4GAT1, H4C16, METAP2, ZBTB38, TASOR, SLC16A5, CHMP2B, NME3, RNF6, CERCAM, APMAP, FAM199X, WDR81, LTA4H, ZNF660, EXOC1, HPS3, TUSC1, TBCE, ITGA9, KANK2, MAN1A1, MBNL2, SFT2D3, PSRC1, VAMP3, DR1, SIRAL2, ALDH6A1, FBXL18, LRRC4, ZMYND15, CBR4, IFT20, OSGIN2, WFS1, PRPF4, MTRFR, ZNF358, TOP1, FUT8, RAB3IL1, TANC1, COPS2, NFYA, NOSIP, NPAS3, NDUFAF2, TFEC, KBTBD3, GLCCI1, UFL1, REEP3, ZNF248, BAK1, PLB1, ZBTB41, UNKL, LYRM7, PLCG2, ALDOC, TMEM106B, ZW10, NKRF, TSPO, WDPCP, PCNT, SGF29, ANGEL2, UBXN7, PRP4K, MTAP, ABCF3, TMEM176B, KLHL2, DPY19L4, TRIM23, COX17, MFF, BBS10, LRP3, ZNF569, VCPIP1, CDC23, DNM2, PIP5K1B, WDR41, BET1L, WDFY3, ARHGEF11, ZNF605, MRC1, HSD17B12, FBXO22, GTF2IRD2B, TMEM191C, NLK, CERS2, STAT5A, SLC35A3, SUN1, CD46, APBA2, DST, PABIR2, ANKZF1, WWOX, GABPA, CHML, PEX39, IBTK, SYPL1, TMEM39B, SLC2A13, GOLGA7, PDE12, SEH1L, SUDS3, DPYSL2, ATN1, ACADSB, FCHSD2, VPS8, FOXP1, ZNF385D, DYNC1I2, PUM2, TMEM128, PPP1R16B, DNAAF1, PPARGC1B, RALGDS, SNX13, FAM219A, OLFML2B, KIF3A, TRMT13, UHMK1, WDR5, IER5L, IL18, ZNF302, ATG2B, CD163, ZYG11B, CASK, ZNF326, KHDRBS3, RPL17, C1D, CES2, SAMD9, NBPF19, EPN2, MED14, RAB2A, LAMP2, ATP13A3, LZTFL1, HEXD, USP1, NUDT16, SECISBP2, SBDS, CWF19L2, AKT3, ARL2, RAP2C, SMYD4, FARSB, MSR1, MFSD1, RP9, HIGD1A, TRIM60, ARL14EP, ZNF280C, PLXDC1, C8orf33, FOXRED1, C21orf91, SCD, IRF2BP2, SEPHS1, AEN, WRNIP1, KCTD6, EMC6, FXN, MTDH, SAP25, CLIC4, SRSF8, PAOX, ZHX3, TMED4, LRRCC1, ZNF701, NPIPB5, POMGNT1, IMP3, ZNF367, AKAP13, NDFIP1, FEM1B, IER5, ZNF585B, CDK18, TTLL7, TMCC3, HMGB1, RAP1GDS1

Column: 12974_2023_2809_MOESM5_ESM.xlsx-Table_S5-Unnamed_6
Genes (370): TTLL12, RABEP1, TFB1M, ATP6V0B, MRPL37, ZSCAN21, GEMIN7, TOR1A, TBC1D22B, STK35, SH3GL1, FAM185A, BCS1L, COX20, PPP1R37, GADD45B, PEX11G, ICA1, EOLA2, KDM4A, PELP1, FAH, MZT2A, MPV17L2, VTA1, RFC5, PIGW, PACC1, SSR2, BIN1, LRRC42, TWF2, SLC25A17, VDAC1, FLYWCH2, UBA5, TRIM21, SIVA1, TIMM17B, SLC16A3, COMMD1, DUSP23, PIGV, ZNF35, TRAPPC4, PREB, GEMIN2, FANCF, RPP25, INCENP, CORO1A, ARL6IP6, PPP2R5B, MAF1, ILKAP, PLEKHJ1, NCBP2, SAT2, REEP4, SH2B2, TAF9, MMP2, DNAJB11, TOMM40, PSMC5, ACY1, RNF25, SS18L2, PIGB, MYDGF, PTP4A1, ZNF586, CD276, GLRX3, CHMP6, ITPA, LYPLA1, PIM1, ASF1B, SAAL1, NUCB1, NEK11, KNSTRN, STARD3, ABRACL, FTSJ1, PGM3, GPHRA, POLR2J2, SUGP1, ZNF548, HVCN1, RELB, SPC25, PDHA1, TLR4, DALRD3, INTS5, LRRC24, EEPD1, MRPL9, HHEX, URM1, IMP4, POPDC2, ATAD3A, PLA2G15, CNPPD1, RPS6KB2, SCARF1, FAM24B, MPV17, RGL2, XRCC1, BID, DUSP3, PXMP4, ARHGAP33, GLA, KCTD17, GID8, PRPF19, MED20, FBXW9, HNRNPA1L2, TASL, DRC10, CDK5RAP3, NONO, ZNF544, LSM1, OCIAD2, UCK2, SP2, REC8, ZNF671, UBE2L3, DLGAP4, LSM6, DNTTIP1, MRPS21, GRAMD1A, TUBA1C, FARP1, FAM110B, PPOX, HARS2, TIAM2, ZDHHC16, ELAC2, CCT2, MSRB1, DOLK, PRPF31, RNF26, DTNB, RTCB, SRR, EIF4A2, ASH2L, TIMM23, SYNJ1, NXT1, HCK, GUK1, HSD11B1L, BLOC1S3, ZNF816, RAB42, TPM1, ODF2, ZDHHC3, ENY2, RAB40C, POLR2H, PSME3, MTHFS, CDKN2D, DERL2, ZNF821, SNRNP25, ERCC5, FBXL15, POLR2J3, CALHM2, KPNA2, FEN1, PDLIM7, C10orf88, COQ5, PSMC3, ZNF510, NUDT16L1, PDCD10, ZC3H10, LRIG3, SMUG1, FBLN2, C12orf57, COX16, TIGD7, ZNF143, AP4S1, CCDC51, RIMKLB, SLC25A39, CCDC77, CALML4, VAC14, SAMD4A, UTP4, GPN3, LIN52, PHACTR1, ACAD9, SEZ6, UTP14A, ZBED6, KLHDC3, RNF114, GYG1, LMNB2, ZNF48, TSPAN7, BIN2, RALGAPA2, ARL5A, CPT2, WDR18, HNRNPA1, P2RX4, MRRF, FAHD1, PDPN, TRIP13, GRAP, GYS1, IGBP1, DCTN2, ZNF490, ENC1, RARS2, INPP4B, LPCAT3, GFOD2, MRPS7, IP6K2, ZNF446, ZNF234, DACT1, PPP4C, FARS2, TMSB4X, GALE, VRK3, RNF24, WASF1, GPX7, CNN2, ATP6V0C, ADA, FIP1L1, PPP1R14B, AP3S1, KLC1, RALB, AHCY, NAA60, CCDC86, FADD, TM9SF1, CAB39L, BLCAP, HARS1, GALNS, BCKDK, CHLSN, FES, AUP1, TCTN3, TCF19, MRPS2, VPS72, CIAO2A, TXNDC9, BORA, ZNF470, MCAT, CSF1, P3H4, SNX8, DDRGK1, ABCB9, ATPAF2, ZDHHC12, TAGAP, H1-0, RPL39L, VPS29, DEDD2, NBEAL2, PEF1, PPT1, SLC26A6, TM2D2, ARPC5, ALKBH4, EZH2, ITGB1BP1, CHMP1A, HS3ST1, AIMP2, TADA1, LSM10, IL6, SAC3D1, TENM4, BLOC1S2, LY6G5C, MIIP, BCAS4, AMDHD2, CCDC71, EXOSC10, RPH3AL, RRP7A, MAPK13, TRAPPC3, BATF, ZNF30, MKKS, AKIP1, ACAT1, PARP11, B4GALT3, CITED2, CLN3, NUAK2, ACOX3, LTV1, CRIP1, GNB2, PVR, RAB39A, RAN, PIGX, ZNF320, PDAP1, PDRG1, CD180, RAB32, SNF8, IL10RB, IGF1, CIAO3, CORO1C, ANKRD39, PHYH, NECAP2, CCT3, HS1BP3, SYNGAP1, CACFD1, PITPNC1, ST6GALNAC6, SETBP1, SLC37A4, CIAPIN1, MRPL15, DLL1
